Paper: PMC6360810
Gene lists read by software from the paper's tables and supplementary files (Rummagene). Names were converted to human gene symbols, whatever the organism studied; row order is not kept.

Column: supp_gr.241901.118_Supplemental_Table_7.xlsx-Sheet1-Supplementary_Table_7_-_Location_of_BAC_markers_used_for_assembly_validation_and_chromosome_assignment
Caption: Supplemental Material
Genes (44): ANKRD1, APCDD1, BMP2, BMPR2, CHD4, CLDN7, CNMD, COL1A2, CRABP2, DICER1, EDN3, EPAS1, ETV4, FAP, FGF8, FGF9, FOS, HPX, JARID2, KERA, KIT, KLF4, KRT17, MAS1, MMP3, MTOR, NANOG, NGF, NIPBL, NIPSNAP2, NISCH, NUDT21, PCNA, PDGFRA, PHLDA2, RARG, RARRES1, RHOA, SOX10, SRF, TEX2, TMX2, TRMT5, ZNF776
